Paper: PMC9886283 (part 143 of 238)
Gene lists read by software from the paper's tables and supplementary files (Rummagene). Names were converted to human gene symbols, whatever the organism studied; row order is not kept.

Column: Table1.XLSX-target_module_dn_symbol-Unnamed_99
Caption: Click here for additional data file
Genes (2444): AAGAB AAMP AARS1 AASDHPPT AASS ABCA1 ABCA3 ABCC3 ABCC8 ABCD2 ABCF2 ABHD10 ABL1 ABT1 ACACA ACACB ACAD10 ACAT1 ACAT2 ACBD3 ACD ACIN1 ACKR1 ACO1 ACOT7 ACOT9 ACSF2 ACSL1 ACSS3 ACTB ACTC1 ACTL6B ACTN1 ACTN3 ACVRL1 ADA2 ADAM11 ADAM12 ADAM9 ADAMTS2 ADAMTS6 ADAMTSL4 ADARB2 ADD3 ADGRG1 ADGRL4 ADH5 ADI1 ADISSP ADK ADM2 ADO ADORA1 ADRA2C AEBP1 AFDN AFG3L2 AGER AGTPBP1 AGTR1 AHCYL2 AHI1 AIF1 AIMP2 AJAP1 AK1 AKAP11 AKAP5 AKAP9 AKR7A2 AKT1 ALAD ALAS1 ALDH1B1 ALDH3B1 ALDH5A1 ALDH9A1 ALDOB ALG8 ALOXE3 AMD1 AMIGO2 AMPD2 ANAPC1 ANAPC13 ANAPC15 ANAPC5 ANGPT2 ANGPTL2 ANGPTL4 ANKHD1 ANKMY1 ANKRD12 ANKRD26 ANKRD27 ANKRD46 ANKRD49 ANO10 ANP32A ANXA2 ANXA7 AOC3 AP1S2 AP2A2 AP2S1 AP4E1 AP5Z1 APEX2 APOBEC3G APOBR APOC1 APOL2 APOL3 APOL6 APP APPL1 APRT APTX AQP7 ARAF ARF1 ARFIP2 ARG2 ARHGAP1 ARHGAP12 ARHGAP19 ARHGAP25 ARHGAP35 ARHGAP6 ARHGDIG ARHGEF16 ARHGEF26 ARHGEF5 ARHGEF9 ARID5A ARL1 ARL6IP1 ARMC1 ARMC7 ARMCX4 ARMH3 ARNT2 ARPC4 ARPC5 ARPC5L ARPP19 ART3 ASB6 ASB9 ASCC3 ASF1A ASF1B ASH2L ASIC2 ASL ASTN1 ATAD3A ATAD5 ATF6 ATG12 ATG2B ATM ATMIN ATOX1 ATP1B1 ATP2A2 ATP2B2 ATP5F1D ATP5F1E ATP5IF1 ATP5MC2 ATP5MC3 ATP5PB ATP6AP1 ATP6V0B ATP6V1C1 ATP6V1D ATP6V1E1 ATP6V1F ATP6V1G1 ATXN10 AURKA AURKAIP1 AURKB AVEN AVPI1 AZIN1 B3GALNT1 B4GALT2 B4GALT7 B4GAT1 BAG2 BAMBI BANF1 BANK1 BARD1 BASP1 BBIP1 BBOF1 BBS10 BBS4 BBX BCAM BCAS1 BCAT1 BCHE BCL2 BCL2A1 BCL2L1 BCL2L11 BCLAF1 BDH2 BEGAIN BET1L BHMT2 BICD1 BICD2 BID BLCAP BLM BLMH BLNK BLTP2 BMI1 BMS1 BMX BNC1 BNIP3 BOP1 BORA BORCS6 BRCC3 BRD1 BRD3 BRF1 BRINP3 BRIX1 BRPF1 BST1 BST2 BTBD1 BTBD8 BTN3A2 BTN3A3 BUB1 BUB1B BUB3 BZW1 C12orf43 C19orf53 C1QBP C1orf174 C1orf35 C2CD2 C2CD5 C2orf68 C3AR1 C6orf62 C9orf78 CA5B CAB39 CACNA1C CACNB2 CACNG4 CAD CALCOCO1 CALML3 CALR CAMK1G CAMSAP2 CANT1 CAPN10 CAPN15 CAPNS1 CAPZA1 CAPZA2 CAPZB CARF CARTPT CASC3 CASQ1 CASS4 CAST CAT CBFA2T3 CBLN1 CBR3 CBS CBX1 CBX3 CBX4 CBX5 CBX6 CCDC59 CCDC6 CCDC69 CCDC81 CCDC88A CCDC9 CCDC92 CCDC93 CCK CCL11 CCNA2 CCNB2 CCND1 CCND3 CCNE1 CCNG1 CCNI CCNL1 CCPG1 CCR2 CCR5 CCS CCT2 CCT5 CCT7 CD164 CD180 CD28 CD320 CD40 CD44 CD81 CDC123 CDC14A CDC20 CDC25A CDC25B CDC25C CDC42BPA CDC42EP4 CDC45 CDC6 CDC7 CDCA3 CDCA8 CDH16 CDH4 CDH5 CDH9 CDIPT CDK1 CDK14 CDK17 CDK19 CDK2AP1 CDK2AP2 CDK4 CDK5R2 CDK7 CDKAL1 CDKN1B CDKN3 CEBPZ CELSR1 CENPB CENPF CENPI CENPO CENPQ CENPU CEP170 CEP290 CEP295 CEP55 CERS2 CERS6 CFAP69 CFAP74 CFDP1 CHCHD3 CHD1L CHD5 CHERP CHIC2 CHMP2B CHMP7 CHRNA10 CHSY1 CHTOP CHUK CIRBP CIRSR CKAP4 CKAP5 CKS2 CLCN2 CLCN4 CLCN7 CLIC1 CLIC4 CLINT1 CLMN CLN8 CLOCK CLP1 CLPB CLTA CLTC CLTCL1 CLUH CLUL1 CMA1 CMC2 CNDP2 CNN2 CNNM2 CNOT2 CNOT7 CNP CNTN2 COA1 COA3 COA7 COG2 COL13A1 COL17A1 COL5A3 COL6A3 COLEC12 COMMD4 COPS2 COPS3 COPZ1 COQ2 CORO2B COX10 COX15 COX17 COX5B COX6A1 COX6B1 CPA3 CPA4 CPEB3 CPLANE1 CPNE3 CPNE6 CPNE7 CPSF1 CPSF4 CPSF7 CRB1 CREB1 CREBBP CREG1 CREM CRIP2 CRLF3 CROCC CRTAP CRY1 CRYBG3 CRYM CSDC2 CSE1L CSF2RB CSK CSNK1A1 CSNK1G2 CSRP1 CSTB CTC1 CTDNEP1 CTF1 CTNNA1 CTNNBIP1 CTNND1 CTPS1 CTR9 CTRL CTSB CTSC CTSD CTSF CTSH CTSL CTSS CUBN CUL1 CUL4B CUL9 CX3CR1 CXCL1 CYB561 CYBA CYBRD1 CYC1 CYCS CYFIP1 CYP11A1 CYP2D6 CYP2J2 CYP3A5 CYP4F3 CYRIA CYTH4 CZIB DAAM1 DAG1 DALRD3 DAPK1 DAPK2 DARS1 DBF4B DCAF17 DCBLD2 DCTD DCTN1 DCX DCXR DDT DDX1 DDX18 DDX50 DDX54 DECR1 DEK DENND1B DENND2A DENND5B DENND6B DENR DERA DFFA DGAT1 DGCR2 DGKA DHCR24 DHDDS DHRS1 DHRS3 DHRS9 DHX15 DHX35 DHX58 DIMT1 DIO2 DIPK1A DIRAS2 DIS3 DKC1 DKK1 DKK2 DLAT DLD DLG5 DLGAP1 DLGAP5 DMPK DNAAF2 DNAI7 DNAJA1 DNAJB14 DNAJB4 DNAJB5 DNAJC17 DNAJC2 DNM1L DNMT3A DNMT3B DNPH1 DOCK3 DOCK5 DOK5 DONSON DOP1B DPH5 DPYSL2 DPYSL3 DRAP1 DSC1 DSCC1 DTL DTWD1 DTX2 DTX3 DUSP11 DUSP26 DVL2 DYNC1LI2 DYNLRB1 E2F1 EBNA1BP2 EBP ECD ECE1 ECHS1 ECI2 ECT2 EDC4 EDEM1 EDF1 EDNRA EED EEF1A1 EEF1A2 EEF1B2 EEF1E1 EEIG1 EFCAB11 EFCC1 EFNB1 EFR3B EGR3 EHBP1 EHD1 EHD2 EHMT2 EIF1 EIF3B EIF3F EIF4A1 EIF4A2 EIF4A3 EIF4B EIF4EBP1 EIF4G3 EIF5 ELAVL1 ELF4 ELL ELMO1 ELOA ELOVL5 ELOVL6 EMC1 EMC7 EMC8 EMD EMP3 ENDOG ENDOU ENO1 ENOPH1 ENOX2 ENPP2 ENTPD7 ENY2 EPB41L2 EPHB1 EPHB4 EPHX2 EPRS1 EPS8L2 ERAL1 ERAP1 ERBB2 ERBB3 ERCC6L ERG28 ERLIN1 ERLIN2 ERN1 ERO1A ERP29 ESD ESPL1 ESRP1 ETFB ETFDH ETV6 EWSR1 EXO1 EXOC3 EXOSC4 EXOSC5 EXOSC8 EXOSC9 EYA3 EZH2 EZR F2R FAAH FABP5 FADD FADS1 FAH FAM111A FAM114A2 FAM117A FAM131B FAM163A FAM168A FAM168B FAM20B FAM216A FAM8A1 FANCA FANCL FAP FARSA FASTKD5 FBLN1 FBLN5 FBXL4 FBXL7 FBXO21 FBXO42 FBXO46 FBXO7 FBXW4 FBXW7 FCER1G FCGR2C FCMR FDFT1 FDPS FERMT2 FEZF2 FGD6 FGFR2 FHL2 FILIP1L FJX1 FKBP11 FKBP14 FKBP2 FKBP3 FKRP FLCN FLNB FLOT2 FNDC3A FOCAD FOLR2 FOSL1 FOXC2 FOXD2 FOXF2 FOXM1 FOXN1 FOXN2 FPR2 FPR3 FRG1 FRMPD1 FRMPD4 FRZB FST FSTL1 FSTL3 FTL FUT1 FXYD3 FZD1 FZD5 G3BP1 GAA GABBR1 GABPB1 GABRA3 GABRA4 GABRD GABRG2 GABRG3 GAD2 GAGE1 GAL3ST1 GAL3ST4 GALE GALK2 GAR1 GAS6 GCA GCC1 GCC2 GCH1 GCK GCKR GDF15 GDI2 GEMIN2 GEMIN4 GFUS GGA1 GGA2 GGA3 GIMAP4 GIMAP6 GINS1 GINS2 GJA1 GJA5 GK GLA GLB1 GLMN GLRX GLRX2 GLS GLT8D1 GLT8D2 GMDS GMPPA GMPS GNA11 GNA12 GNA13 GNAS GNB1 GNB5 GNE GNG10 GNG12 GNLY GNPAT GNPDA1 GOLGA3 GOLGA5 GOLGA7 GON4L GPBP1L1 GPI GPNMB GPR157 GPR162 GPR176 GPR19 GPR20 GPR3 GPR37L1 GPR39 GPR63 GPR85 GPR87 GPSM3 GPX3 GPX4 GRAMD1C GRB7 GREM1 GRHL2 GRIK1 GRIK5 GRK4 GRN GRSF1 GRTP1 GRWD1 GSAP GSR GSS GSTM4 GSTP1 GSTZ1 GTF2A2 GTF3C5 GTPBP2 GTPBP8 GTSE1 GUSB GYS1 GZMH H1-3 H2AC18 H2AJ H2AX H2BC11 H2BC12 H2BC21 H3-3B HACD3 HADHB HAGH HAND2 HARS1 HARS2 HAS1 HAUS5 HBP1 HCFC1 HCFC2 HCLS1 HDAC1 HDAC3 HDAC9 HDGFL3 HDHD3 HEATR1 HES2 HEY1 HEY2 HHEX HIC1 HIC2 HIGD1A HIGD2A HINFP HIVEP1 HJURP HK1 HK3 HLA-B HLA-DQA1 HLA-E HLTF HMGA2 HMGB2 HMGCR HMGN2 HMMR HNRNPA3 HNRNPAB HNRNPC HNRNPH1 HNRNPM HNRNPR HNRNPU HOMER2 HOXB7 HOXC13 HOXC5 HOXD3 HOXD9 HPCA HPRT1 HPSE HRAS HS6ST1 HSD17B10 HSD17B11 HSD17B2 HSF4 HSP90AA1 HSPA14 HSPA4 HSPA5 HSPA8 HSPB1 HSPB3 HSPB6 HSPBAP1 HSPBP1 HSPD1 HTR1E HYI IARS1 IARS2 IBTK ICAM5 ICOSLG ID2 ID3 ID4 IDH1 IDO1 IFI35 IFITM1 IFNAR1 IFRD2 IFT122 IFT20 IFT70A IGBP1 IGF1R IGF2BP2 IGFBP2 IGFBP4 IGFBP7 IK IL10 IL15RA IL1A IL1R1 IL21R IL24 IL33 IL36R IL4R ILRUN IMP3 IMP4 IMPDH2 ING4 INSIG1 INTS13 INTS14 INTS5 INTS9 IP6K2 IPCEF1 IPO13 IPO5 IQCB1 IQSEC1 IQSEC2 IQSEC3 IRAK1 IRF6 IRF9 IRX4 ISG20 ISLR ISOC2 ITCH ITGB1BP2 ITGB3BP ITGB5 ITGBL1 ITM2B ITPR3 ITPRID2 IZUMO4 JADE1 JADE3 JAK1 JAM2 JHY JMJD1C JMJD6 JPT1 JUNB KALRN KANSL1L KANSL2 KAT6A KATNIP KCNA1 KCNAB3 KCNG1 KCNH6 KCNIP2 KCNJ15 KCNJ2 KCNJ6 KCNJ9 KCNK12 KCNK5 KCNMA1 KCNMB1 KCNMB2 KCNMB4 KCNN2 KCNV1 KCTD12 KCTD13 KCTD2 KCTD9 KDELR1 KDELR3 KDM1A KDM4D KDM5A KDM5C KDM6B KDM7A KDM8 KDSR KEAP1 KERA KHDC4 KHDRBS1 KIAA0930 KIAA1549L KIF15 KIF17 KIF18B KIF1A KIF20A KIF20B KIF2C KIFAP3 KIRREL1 KLF11 KLF13 KLF5 KLHDC3 KLHL21 KLHL26 KLHL27 KLHL29 KLHL36 KLK1 KLKB1 KLRG1 KNOP1 KPNA1 KPNA2 KPNA5 KPNB1 KRABD4 KRT10 KRT23 KRT31 KRT32 KRT7 KRT8 KYNU L3MBTL1 LAD1 LAIR1 LAMB2 LAMP1 LAMP3 LAPTM5 LARP1 LARS1 LBR LDAF1 LDAH LDHA LDHB LDLRAD4 LEMD3 LFNG LGALS1 LGALS4 LGALS9 LHCGR LHPP LIF LIFR LIG1 LILRA2 LILRB5 LIMD1 LIMD2 LIN37 LIPA LLGL1 LMBR1L LMNB1 LMOD1 LPAR6 LPGAT1 LPIN1 LRFN3 LRIF1 LRIG2 LRP10 LRP12 LRP1B LRP6 LRP8 LRPAP1 LRRC14 LRRC59 LRRN2 LSM14A LSM2 LSM3 LSM4 LSM5 LSM6 LSM8 LST1 LTBP2 LTBP3 LTBP4 LY6G5C LZTFL1 MACIR MACROD1 MAD2L1 MAD2L1BP MAEA MAGED1 MAGED2 MAGI2 MAK MAK16 MAN1B1 MANEA MAP1LC3B MAP2K1 MAP2K3 MAP2K6 MAP2K7 MAP3K13 MAP3K7 MAP4 MAPK1 MAPK1IP1L MAPK3 MAPK6 MAPK8 MAPK8IP1 MAPK8IP2 MAPK9 MAPKAP1 MARCKS MARCKSL1 MARK3 MAST2 MATN1 MAVS MAZ MBNL1 MBTPS1 MC4R MCAT MCM10 MCM2 MCM3 MCM6 MCM7 MCMBP MCOLN3 MCTS1 MDC1 MDH1 ME1 MECR MED1 MED23 MED25 MED9 MEGF6 MELK METAP1 METTL17 METTL18 METTL22 METTL25B MFAP3 MFAP5 MFGE8 MFN1 MGA MGAT2 MICAL1 MICU2 MID2 MIEF1 MINPP1 MIOS MIS12 MITF MKKS MKNK2 MLEC MLF1 MLF2 MLLT11 MLPH MLST8 MLX MLXIP MLXIPL MMACHC MMP15 MMP17 MMP2 MMP24 MMP27 MMP28 MNAT1 MOB1A MOBP MOCOS MOK MPC2 MPHOSPH6 MPHOSPH8 MPHOSPH9 MR1 MRPL12 MRPL17 MRPL19 MRPL20 MRPL23 MRPL34 MRPL48 MRPL49 MRPL58 MRPL9 MRPS12 MRPS16 MRPS2 MRPS30 MRPS31 MRPS33 MRPS7 MRS2 MRTFA MS4A2 MS4A4A MSH3 MSL2 MSMO1 MSRB2 MST1 MTA1 MTG1 MTHFD1 MTMR2 MTUS2 MVP MXRA5 MYC MYCL MYF5 MYL6 MYNN MYO15B MYO1B MYO1D MYO5C MYOF MYOZ1 MZT2A N4BP3 NAA15 NAGLU NALF1 NAMPT NAPA NAPG NASP NAV3 NCAPG NCDN NCF2 NCOA4 NCOR1 NCOR2 NCR3 NCSTN NDE1 NDRG3 NDRG4 NDUFA3 NDUFA6 NDUFA8 NDUFAB1 NDUFAF3 NDUFB1 NDUFB11 NDUFB8 NDUFS6 NDUFS8 NEK1 NEK11 NEK7 NELFE NEMP1 NENF NEO1 NET1 NETO2 NFE2L2 NFKBIA NFKBIE NFX1 NGFR NHEJ1 NHP2 NIPAL3 NIPSNAP1 NIPSNAP3B NISCH NIT1 NIT2 NMD3 NME4 NOAZFP NOC2L NOC3L NOLC1 NONO NOP16 NOP56 NPC2 NPDC1 NPEPL1 NPL NPM1 NPR1 NR0B2 NR1D2 NR2F2 NR2F6 NR4A2 NR5A2 NRDC NRDE2 NRF1 NRIP1 NRIP2 NRSN2 NRXN2 NRXN3 NSD2 NSG1 NSMCE4A NT5C NT5DC2 NT5E NTF3 NTHL1 NUBP1 NUCB1 NUCB2 NUCKS1 NUDT11 NUMA1 NUP188 NUP210 NUP58 NUP62 NUP62CL NUP85 NUSAP1 NXPE3 OARD1 ODF2 OGFRL1 OIP5 OLA1 OLFML3 OLR1 OPRL1 OR10H3 OR12D2 OR12D3 ORAI3 ORC3 OSBP2 OSBPL2 OSBPL9 OSGEP OXA1L OXLD1 OXSR1 P2RX1 P3H3 PABPC1 PACRG PADI2 PAFAH1B1 PAFAH1B3 PAFAH2 PAICS PAK3 PAK5 PALLD PANK3 PAOX PAPSS2 PARG PARP11 PARP6 PARPBP PAXBP1 PBX1 PBX3 PCBD1 PCBP1 PCBP4 PCCB PCDH12 PCDHA9 PCDHGA3 PCGF2 PCIF1 PCLAF PCM1 PCMT1 PCNA PCNX4 PCOLCE2 PCYT1B PDCD10 PDCD11 PDCD6 PDCD6IP PDE4A PDE5A PDE6B PDE7B PDGFA PDHA1 PDHX PDIA4 PDIA6 PDK3 PDK4 PDLIM2 PDPK1 PDPN PDPR PDSS1 PDSS2 PEBP1 PECR PERP PEX12 PEX13 PEX14 PFDN5 PFKFB2 PFKFB4 PFKP PFN1 PGAM1 PGAP1 PGD PGM1 PGM3 PGM5 PGP PHB1 PHB2 PHF20L1 PHGDH PHKB PHLDA2 PI4KA PI4KB PIAS1 PICK1 PIDD1 PIEZO2 PIGB PIGH PIGL PIGP PIGQ PIGZ PIKFYVE PIN1 PIP4K2B PITRM1 PKM PKMYT1 PKN1 PLA2G15 PLA2G3 PLA2G4A PLA2R1 PLAG1 PLAGL2 PLCB4 PLCH1 PLEKHF1 PLEKHF2 PLEKHG6 PLEKHM1 PLEKHO2 PLGRKT PLIN2 PLIN3 PLK1 PLOD1 PLPPR4 PLSCR4 PLTP PLXNA1 PLXNB2 PLXND1 PMAIP1 PMEL PMEPA1 PMF1 PMM2 PMP2 PMS1 PMVK PNISR PNKP PNMA1 PNMA2 PNP POFUT1 POLA1 POLA2 POLD2 POLDIP2 POLR2D POLR2I POLR2L POLR3D POLR3G POLR3K POMP POP4 POP5 POPDC2 POU2F2 POU6F1 PPARGC1A PPAT PPCS PPFIA4 PPFIBP2 PPIA PPIB PPIC PPIF PPIH PPP1CA PPP1R11 PPP1R12A PPP1R13L PPP1R37 PPP1R3A PPP1R8 PPP1R9A PPP2R1A PPP2R2A PPP2R3A PPP2R3C PPP2R5A PPP2R5E PPP3CA PPP4R1 PPP4R2 PRAF2 PRC1 PRCP PRDM10 PRDM2 PRDM5 PRDX1 PRDX3 PRDX4 PRF1 PRIM1 PRKAB2 PRKAG1 PRKCA PRKCI PRKCZ PRKD2 PRKG1 PRKX PRMT1 PRMT3 PRMT5 PRNP PRORP PROZ PRPF18 PRPF39 PRPF4 PRPF40A PRPS2 PRSS16 PRSS23 PRX PSAT1 PSG2 PSIP1 PSMA3 PSMA4 PSMA5 PSMA7 PSMB4 PSMB5 PSMB6 PSMB8 PSMD12 PSMD13 PSMD4 PSMD9 PSME1 PSME2 PSMG1 PSMG2 PTAFR PTDSS1 PTGDS PTGES PTGES2 PTK2 PTMA PTOV1 PTP4A2 PTPN1 PTPN12 PTPN14 PTPN18 PTPN21 PTPN22 PTPN7 PTPRB PTPRCAP PTPRH PTPRT PTTG1 PUF60 PUS7 PVR PWP2 PXDC1 PXDN PXMP2 PXN PYCARD PYCR1 PYGL QTRT1 R3HCC1L R3HDM2 RAB11A RAB11B RAB11FIP2 RAB11FIP3 RAB13 RAB1B RAB22A RAB2A RAB5A RAB8A RABEP2 RABL3 RACGAP1 RAD1 RAD17 RAD23A RAD23B RAD50 RAD51B RADX RAE1 RAF1 RALGPS1 RAP2B RAPGEF2 RARB RASA1 RASAL1 RASGRF1 RBBP4 RBBP6 RBCK1 RBM14 RBM25 RBM3 RBM4 RBM41 RBM42 RBM47 RBM8A RBMS1 RCAN1 RCBTB2 RCC1L RCN2 RECQL RELA REPIN1 RER1 REXO2 RFC5 RFNG RFTN1 RFX2 RFX3 RFX5 RFXANK RGCC RGL2 RGP1 RGS12 RGS19 RGS6 RHEB RHOA RHOF RHOG RHOT2 RIBC2 RIC3 RIF1 RIGI RIMS1 RIPOR1 RIT1 RLIG1 RNASE1 RNASE6 RNF103 RNF122 RNF125 RNF126 RNF138 RNF167 RNF4 RNFT2 RNGTT RNMT RNPEPL1 RNPS1 ROBO1 ROCK2 ROGDI ROM1 ROR1 ROR2 RPA1 RPA4 RPH3AL RPIA RPL10 RPL10A RPL13A RPL15 RPL17 RPL24 RPL27 RPL29 RPL3 RPL31 RPL32 RPL35 RPL36AL RPL41 RPL7A RPLP0 RPLP1 RPLP2 RPP14 RPP30 RPP40 RPS13 RPS14 RPS19 RPS2 RPS23 RPS24 RPS27 RPS27A RPS29 RPS3 RPS4X RPS4Y1 RPS6 RPS6KA2 RPS7 RPSA RPUSD2 RRAGD RRP15 RRP1B RSAD1 RSAD2 RSL1D1 RTCB RTL8C RTN2 RTN4 RUNX1T1 RUVBL2 RWDD3 RXRB RXYLT1 S100A11 S100A14 S100A4 S100A6 S1PR5 SACM1L SACS SAE1 SAFB SART1 SAYSD1 SBSPON SCAF4 SCAF8 SCAMP2 SCARB1 SCARF1 SCCPDH SCN1A SCN3B SCN4A SCNM1 SCNN1D SDC1 SDC2 SDF2L1 SDHA SDHAF1 SDHB SEC11A SEC14L5 SEC16A SEC24A SEC61A1 SEC61B SEH1L SEL1L SELE SELENBP1 SEMA3A SEMA3G SEMA4D SEMA6C SEPHS1 SERBP1 SERINC5 SERPINB1 SERPINB13 SERPINB5 SERPINF1 SERTAD3 SETD3 SEZ6L SF3A3 SF3B3 SF3B5 SFN SFRP4 SFXN1 SGPL1 SH2B1 SH2D2A SH3BGRL3 SH3BP4 SH3BP5 SH3GLB2 SH3TC1 SHB SHC1 SHISAL1 SHOC2 SIDT2 SIGIRR SIGLEC8 SIGLEC9 SIL1 SINHCAF SIT1 SLC11A1 SLC14A1 SLC19A1 SLC19A2 SLC1A3 SLC22A5 SLC25A10 SLC25A11 SLC25A13 SLC25A15 SLC25A22 SLC25A38 SLC25A4 SLC25A44 SLC25A46 SLC25A5 SLC2A11 SLC2A4RG SLC2A6 SLC30A9 SLC35A1 SLC35A2 SLC35B1 SLC35D2 SLC35F6 SLC37A1 SLC37A4 SLC38A1 SLC38A2 SLC38A6 SLC39A6 SLC3A2 SLC47A1 SLC4A7 SLC52A1 SLC5A6 SLC61A1 SLC6A16 SLC6A6 SLC6A8 SLC6A9 SLC7A1 SLC7A4 SLC7A5 SLC8A1 SLC8B1 SLC9A1 SLC9A7 SLC9D1 SLCO2A1 SLIRP SLIT3 SLK SMAD1 SMAGP SMAP1 SMARCA4 SMARCB1 SMC2 SMC6 SMG5 SMG8 SMNDC1 SMO SMPDL3A SMURF1 SNAPC2 SNF8 SNRNP40 SNRPA SNRPA1 SNRPB SNRPC SNRPD1 SNRPD3 SNRPE SNRPF SNRPG SNTB2 SNW1 SNX10 SNX17 SNX4 SNX6 SNX7 SOAT1 SOD1 SORBS3 SORCS3 SORD SORT1 SOSTDC1 SOX10 SOX13 SOX17 SOX2 SOX3 SOX5 SPA17 SPAG5 SPAG9 SPARC SPATA20 SPCS1 SPG11 SPI1 SPOCK3 SPON2 SPOUT1 SPR SPRYD7 SPSB1 SPSB3 SPTLC2 SRI SRM SRPK2 SRPK3 SRPRA SRPRB SRRM1 SRRM2 SRSF3 SRSF6 SRSF7 SS18 SSBP3 SSPN SSR1 SSR3 ST14 ST3GAL1 ST3GAL2 ST8SIA5 STAMBP STAP1 STAT2 STAT5B STK16 STMN1 STMN2 STRN3 STUB1 STX4 STXBP1 STXBP5L STYXL1 SUB1 SUCLG2 SUGCT SULT1B1 SUPT16H SUPT20H SUZ12 SV2A SYMPK SYNE2 SYNPO SYPL1 SYT13 SYT5 TAB2 TACC1 TAF1C TAF6 TAF6L TAF9 TAGLN2 TALDO1 TARDBP TAS2R16 TASOR TASP1 TAX1BP3 TBC1D15 TBC1D19 TBC1D30 TBCB TBCD TBP TBR1 TBX19 TBX5 TCEA2 TCEAL2 TCERG1 TCF20 TCF7L2 TCN1 TCP11L1 TDP1 TEK TENT4A TENT5A TEP1 TERF1 TESK1 TEX14 TFDP2 TFEC TFPI TGFB1 THAP10 THAP12 THAP3 THBS3 THNSL2 THOC2 THOC7 THOP1 TIMELESS TIMM13 TIMM44 TIMM8A TIMM8B TIMM9 TIMP4 TIPARP TIPIN TJP1 TJP2 TKT TLE1 TLK2 TM9SF3 TMCO1 TMED10 TMED2 TMED9 TMEFF1 TMEM106B TMEM109 TMEM115 TMEM120B TMEM140 TMEM144 TMEM147 TMEM158 TMEM177 TMEM222 TMEM243 TMEM248 TMEM39A TMEM74B TMEM8B TMEM97 TMEM9B TMF1 TMOD2 TMX1 TMX2 TNFRSF12A TNFRSF1A TNFRSF4 TNFSF12 TNIP1 TNNI3 TNS1 TNS4 TOM1 TOMM20 TOMM34 TOMM70 TOP2A TOP2B TOPORS TP53 TP53AIP1 TP53BP2 TP63 TP73 TPCN1 TPD52L1 TPI1 TPM1 TPMT TPRKB TPSB2 TRAF5 TRAK2 TRAP1 TRAPPC13 TRAPPC14 TRAPPC3 TRIB1 TRIB3 TRIM2 TRIM28 TRIM3 TRIM33 TRIM46 TRIM62 TRIO TRIP13 TRMT112 TRMU TRO TRPC6 TRPM1 TSC22D2 TSC22D4 TSGA10 TSLIG3A TSNAXIP1 TSPAN2 TSPAN3 TSPOAP1 TSPYL1 TSR1 TSR2 TTBK2 TTC12 TTC28 TTC3 TTC4 TTF2 TUBA1A TUBB TUBB4A TUBGCP3 TUBGCP4 TWF2 TXLNA TXN TXNL4A TYMS UBA1 UBB UBE2A UBE2C UBE2E1 UBE2G1 UBE2I UBE2N UBE2V2 UBE3B UBE3C UBE4A UBL5 UBN1 UBP1 UBR7 UBXN6 UCK2 UIMC1 ULK1 UMPS UNC13A UPF3B UQCRB UQCRC1 UQCRC2 URB2 USB1 USF2 USP1 USP18 USP25 USP27X USP32 USP34 USP47 USP49 USP6NL USP7 USP8 USPL1 UTP11 UTP14A UTP20 UTP3 UXT VAMP7 VAPA VAPB VASH1 VAV1 VBP1 VCAM1 VCL VDAC1 VEGFA VEZF1 VGLL4 VIM VNN1 VPS11 VPS13B VPS4A VPS51 VRK1 VWA5A WAC WASHC4 WBP1L WBP2 WBP4 WDR1 WDR13 WDR18 WDR25 WDR41 WDR43 WDR46 WDR47 WDR6 WDR74 WDR76 WDR77 WDR91 WHR1 WIPI1 WNT5B WNT6 WRAP53 WSB1 WT1 WWC3 WWOX WWP1 XBP1 XDH XPO1 XPO7 XPOT XRCC4 XRCC5 XRCC6 YBX3 YIF1A YIPF2 YKT6 YLPM1 YME1L1 YPEL5 YRDC YTHDF2 YY1 ZBTB10 ZBTB11 ZBTB22 ZBTB24 ZBTB25 ZBTB3 ZBTB33 ZC3H12A ZC3H3 ZCCHC14 ZCWPW1 ZDHHC24 ZDHHC4 ZDHHC6 ZDHHC7 ZEB1 ZFP2 ZFP36 ZFP64 ZFP69B ZFTRAF1 ZKSCAN5 ZMPSTE24 ZMYM1 ZMYND10 ZMYND11 ZNF112 ZNF133 ZNF142 ZNF146 ZNF148 ZNF154 ZNF165 ZNF174 ZNF185 ZNF195 ZNF197 ZNF224 ZNF226 ZNF248 ZNF264 ZNF274 ZNF277 ZNF280B ZNF280D ZNF282 ZNF324 ZNF335 ZNF350 ZNF385D ZNF395 ZNF419 ZNF426 ZNF428 ZNF440 ZNF45 ZNF451 ZNF473 ZNF500 ZNF506 ZNF518A ZNF557 ZNF571 ZNF576 ZNF580 ZNF586 ZNF646 ZNF652 ZNF7 ZNF76 ZNF83 ZNHIT1 ZNHIT6 ZSCAN31 ZSCAN32 ZW10 ZWINT ZXDC
